Paper: PMC9635113
Source: Rummagene, which extracts columns of genes from supplementary tables. Genes are given as human symbols even where the study used another organism, and not in the table's order.

Column: 13075_2022_2938_MOESM2_ESM.docx-0-Supplementary_Table_S2_List_of_differential_expression_genes_of_BD_serum-_and_HC_serum-stimulated_macrophages; 13075_2022_2938_MOESM2_ESM.docx-0-Supplementary_Table_S2_List_of_differential_expression_genes_of_BD_serum-_and_HC_serum-stimulated_macrophages_7
Caption: 41 upregulated and 20 downregulated differentially expressed genes (DEGs, Fig. 3B,C and Supplemental Table **S2**)  Additional file 2: Supplemental Table S2. List of differential expression genes of BD serum- and HC serum-treated macrophages
Genes (58): TIMP3, PADI2, ZFP36, GP1BA, SLC1A2, SLC7A8, MRC1, CTSL, SRGN, RAB7B, MYO7A, MS4A4A, TNFRSF11A, HTRA4, SIGLEC1, SLC11A1, SLC7A5, CCL13, PRXL2B, MAFB, SECTM1, CXCL2, TNFSF15, CXCL1, SARDH, HBEGF, CD180, GLUL, CXCL5, SLAMF9, DHCR7, TMEM37, MMP9, TGFBI, ALOX15B, BHLHE41, FCGR3A, OLFML2B, TXNIP, OCSTAMP, MPEG1, FCGR2B, HTRA1, IL1R2, RNASE6, MAP1A, SLCO2B1, CSF1, FDFT1, PHGDH, TIMP1, NMB, CHIT1, PSAT1, TRIB3, CXCL3, SLC2A6, LGMN
